Source: Rummagene, which extracts columns of genes from supplementary tables. Genes are given as human symbols even where the study used another organism, and not in the table's order.

Genes (475): AAR2 ABHD17C ABI2 ABRACL ACTB ACTG1 ACTN4 ACTR2 ACVR2B ADAM17 ADD3 ADGRG6 AEN AFF4 AGAP3 AGO1 AGO2 AGO3 AIRIM AKAP10 AKR1B10 ALCAM ALDH3A1 ALDH3B1 ALG10B ANGPT2 ANKRD28 ANKRD52 ANP32A ANP32E AP1G1 APH1A API5 AQR ARF6 ARFGEF1 ARHGAP11A ARID1A ARL4C ARL6IP5 ARMC7 ATF7IP ATG2A AXL BAMBI BASP1 BAZ2A BCL2L11 BCL2L13 BCL6 BSG BTG2 C11orf65 C6orf62 CAMK4 CAND1 CAPN6 CAPZB CBFB CCDC25 CCDC43 CCND2 CD36 CD44 CDC20 CDK4 CDK6 CDKN1B CDYL CEBPG CEP19 CFAP418 CFTR CHD9 CHTF8 CKB CKS1B CKS2 CLINT1 CLSTN1 CNOT3 COX20 COXFA4 CPS1 CPSF7 CRK CRKL CRYBG1 CSTF1 CTNND1 CYGB CYTH2 DAB2 DCXR DDB1 DDX39A DDX3X DDX50 DDX6 DEGS1 DHX8 DICER1 DMXL1 DNAJB4 DNAJB9 DNAJC24 DNMT3B DOCK11 DTD1 DUSP6 EEF1A1 EEIG1 EGFR EGR1 EIF1 EIF4E EIF4H EIF5A EIF5AL1 EML4 ENDOD1 EPHA2 EPHA4 ERBB4 ETS1 EZR F11R FAM241A FAM3C FBXO28 FLI1 FNDC3B FOXN3 FOXO1 FOXP4 FSCN1 FUS FZD6 FZD7 G2E3 GAN GAS7 GATAD2B GGCX GMFB GOLM1 GPR137C GPR180 GPR50 GPX7 GRB2 GRK3 GTF3C1 GTF3C5 GTPBP10 H1-2 H2BC12 H2BC3 H3-3B H3C2 HACD4 HAPSTR1 HASPIN HDGF HIC2 HIF1A HIPK1 HLTF HMGA2 HMGB1 HNRNPA1 HNRNPAB HNRNPDL HNRNPF HOXA9 HSP90AA1 HSPA1B HSPA4L HSPA9 HYCC2 ICAM1 IFNAR1 IFNLR1 IGF1R ILK ILRUN IRS1 ITGA2 ITGA3 ITGB8 IVNS1ABP JADE1 JADE2 KANSL1 KAT7 KCTD5 KDM2B KHSRP KIAA1191 KIF1A KIF21A KIF6 KLF12 KLF4 KLF5 KLF6 KLHL11 KLHL15 KLHL23 KLHL8 KMT2A KMT2C KMT2D KMT5A KPNA3 KREMEN1 KRT7 LARS1 LCOR LITAF LMNB1 LMNB2 LYPLA1 LYPLA2 MACC1 MAN2A2 MAP1LC3B MAP1S MAP2K6 MAP3K2 MAPK1 MASTL MDM2 MDM4 MED13 MED4 MEF2D MEST MGAT5 MIXL1 MKNK2 MMP1 MMP14 MNT MPDU1 MRPL12 MRPL9 MSI2 MTA3 MTDH MTMR14 MUC1 MYC MYO5A MYO6 NAA20 NAA50 NANOG NCK2 NCOA3 NCR3LG1 NCSTN NDRG2 NEDD4L NEDD9 NFAT5 NFE2L1 NFIC NFIX NHLRC2 NIPSNAP1 NKAIN1 NMNAT2 NOL4L NOLC1 NOTCH1 NR1D2 NRAS NUFIP2 NUP62 OVOL1 P4HA1 PANK1 PAQR3 PARP8 PCBP1 PCBP2 PDPR PFN1 PHACTR2 PHF12 PHLPP1 PIGF PIN1 PIP4K2B PISD PKMYT1 PLAGL2 PLEKHA6 PLXND1 PNN PODXL POFUT1 POLR2A POU5F1 PPIL4 PPM1D PPP3CA PRKAA1 PRRC2A PRRG4 PSAT1 PSMD6 PTK7 PTP4A1 PTP4A2 PURB PXN QKI RAB5B RAC1 RAN RAP1GAP2 RAPGEF1 RAPGEF2 RBM27 RCAN1 RET RILPL1 RIMOC1 RLN2 RNF168 RNF185 RO60 ROBO2 ROCK1 RPA1 RPL19 RPL27 RPL35 RPL4 RPS16 RPS6 RPS6KB1 RREB1 RRP36 RSL1D1 RTKN SAMD4B SEMA6D SERBP1 SERINC5 SERPINE1 SERTAD4 SET SF3A1 SIRT2 SLC10A6 SLC11A2 SLC1A1 SLC26A2 SLC2A3 SLC35F3 SLC38A4 SLC71A2 SLC7A1 SLC7A5 SLCO4C1 SMAD2 SMAD3 SMAD4 SMAD5 SMC1A SNX1 SOX11 SOX2 SOX9 SP1 SPATA2 SPC25 SPCS3 SPECC1L SPTBN1 SPTLC1 SRD5A3 SRGAP1 SRM SRRT SRSF3 SRSF4 SS18 ST18 STAT1 STIP1 STK10 SUCLG1 SULF2 SUPT16H SUPT6H SWAP70 SYNCRIP TADA2A TAOK1 TERT TGFB2 TGFBR2 TICRR TMED5 TMED7 TMEM106B TMEM161B TMEM200A TMEM245 TMEM33 TMEM9B TMF1 TMOD3 TNFSF13 TNFSF14 TNRC6A TPI1 TPM3 TRA2B TRAP1 TRIB3 TRPS1 TSPAN6 TTYH3 TUBB TUFM TUG1 UBA2 UBE2I UBE4A UBL3 UBL5 UBR7 UGDH UGT2B4 USP10 USP46 USP5 UTP15 UTP6 UVRAG VEGFA VGLL4 VPS28 WDCP WNK1 XRCC6 YES1 YWHAB YWHAZ ZBTB33 ZBTB37 ZBTB4 ZBTB44 ZCCHC14 ZCCHC9 ZFP36L1 ZFP91 ZKSCAN8 ZNF138 ZNF264 ZNF267 ZNF317 ZNF333 ZNF426 ZNF451 ZNF460 ZNF611 ZNF708 ZNF766 ZSCAN25
Column: ALZ-20-7698-s003.xlsx-S3-Unnamed_1; ALZ-20-7698-s003.xlsx-S4-Unnamed_1

Genes (379): AAR2 ABHD17C ABI2 ABRACL ACTB ACTG1 ACTN4 ACTR2 ACVR2B ADAM17 ADD3 ADGRG6 AEN AFF4 AGAP3 AGO1 AGO3 AKAP10 AKR1B10 ALCAM ALDH3A1 ANGPT2 ANKRD28 ANKRD52 ANP32A ANP32E AP1G1 APH1A API5 AQR ARF6 ARFGEF1 ARHGAP11A ARID1A ARL4C ARL6IP5 ARMC7 ATF7IP ATG2A AXL BAMBI BAZ2A BCL2L11 BCL2L13 BCL6 BSG BTG2 C11orf65 C6orf62 CAND1 CAPZB CBFB CCDC25 CCDC43 CD36 CD44 CDC20 CDK4 CDK6 CDKN1B CDYL CEBPG CEP19 CFTR CHD9 CKB CKS1B CLINT1 CLSTN1 CNOT3 COX20 COXFA4 CPSF7 CRK CRKL CRYBG1 CSTF1 CTNND1 CYTH2 DAB2 DDB1 DDX39A DDX3X DDX50 DDX6 DEGS1 DHX8 DICER1 DMXL1 DNAJB9 DNMT3B DOCK11 DTD1 DUSP6 EEF1A1 EGFR EGR1 EIF1 EIF4E EIF4H EML4 ERBB4 ETS1 EZR F11R FAM3C FBXO28 FLI1 FNDC3B FOXN3 FOXO1 FSCN1 FZD6 FZD7 G2E3 GAN GGCX GMFB GOLM1 GPR180 GRK3 GTF3C1 GTF3C5 GTPBP10 H1-2 H2BC12 H2BC3 H3-3B H3C2 HACD4 HAPSTR1 HASPIN HIC2 HIF1A HLTF HMGA2 HMGB1 HNRNPA1 HNRNPAB HNRNPDL HNRNPF HOXA9 HSP90AA1 HSPA1B HSPA4L HSPA9 HYCC2 IFNAR1 IGF1R ILK IRS1 ITGB8 IVNS1ABP JADE1 JADE2 KANSL1 KDM2B KHSRP KIF1A KIF21A KIF6 KLF12 KLF4 KLF5 KLF6 KLHL11 KLHL15 KLHL23 KLHL8 KMT2A KMT2C KMT2D KPNA3 KREMEN1 KRT7 LARS1 LMNB1 LMNB2 LYPLA1 LYPLA2 MACC1 MAN2A2 MAP1LC3B MAP1S MAP2K6 MAP3K2 MASTL MDM2 MDM4 MED13 MED4 MEST MGAT5 MIXL1 MKNK2 MMP1 MMP14 MSI2 MTA3 MTDH MTMR14 MUC1 MYC MYO5A MYO6 NAA50 NANOG NCK2 NCOA3 NCSTN NDRG2 NEDD4L NEDD9 NFAT5 NFE2L1 NFIC NFIX NHLRC2 NIPSNAP1 NOL4L NOLC1 NOTCH1 NR1D2 NRAS NUFIP2 OVOL1 P4HA1 PANK1 PAQR3 PARP8 PCBP1 PFN1 PHACTR2 PHF12 PHLPP1 PIGF PIP4K2B PKMYT1 PLEKHA6 PNN PODXL POLR2A POU5F1 PPIL4 PPM1D PPP3CA PRKAA1 PRRC2A PRRG4 PSAT1 PSMD6 PTP4A1 PTP4A2 PURB QKI RAB5B RAC1 RAN RAP1GAP2 RAPGEF1 RAPGEF2 RBM27 RCAN1 RET RILPL1 RIMOC1 ROBO2 ROCK1 RPA1 RPL19 RPL27 RPL35 RPL4 RPS16 RPS6 RPS6KB1 RREB1 RRP36 RSL1D1 RTKN SEMA6D SERBP1 SERINC5 SERPINE1 SERTAD4 SET SF3A1 SIRT2 SLC11A2 SLC26A2 SLC35F3 SLC7A1 SLCO4C1 SMAD2 SMAD4 SMAD5 SMC1A SNX1 SOX11 SOX2 SOX9 SP1 SPCS3 SPECC1L SPTBN1 SPTLC1 SRGAP1 SRM SRSF3 SRSF4 SS18 STAT1 STIP1 SUCLG1 SULF2 SUPT16H SUPT6H SWAP70 SYNCRIP TADA2A TAOK1 TGFB2 TGFBR2 TICRR TMED5 TMED7 TMEM161B TMEM200A TMEM245 TMEM33 TMEM9B TMF1 TMOD3 TNFSF13 TNRC6A TPM3 TRA2B TRAP1 TRIB3 TRPS1 TSPAN6 TTYH3 TUBB TUFM TUG1 UBA2 UBE2I UBE4A UBL3 UBR7 UGDH UGT2B4 USP10 USP46 USP5 UTP15 UVRAG VEGFA VGLL4 WDCP WNK1 XRCC6 YES1 ZBTB33 ZBTB4 ZBTB44 ZCCHC14 ZCCHC9 ZFP36L1 ZNF138 ZNF264 ZNF267 ZNF317 ZNF426 ZNF451 ZNF460 ZNF611 ZNF708 ZSCAN25
Column: ALZ-20-7698-s003.xlsx-S5-Unnamed_1

Genes (377): AAR2 ABHD17C ABI2 ABRACL ACTB ACTG1 ACTN4 ACTR2 ACVR2B ADAM17 ADD3 ADGRG6 AEN AFF4 AGAP3 AGO1 AGO3 AKAP10 AKR1B10 ALCAM ALDH3A1 ANGPT2 ANKRD28 ANKRD52 ANP32A ANP32E AP1G1 APH1A API5 AQR ARF6 ARFGEF1 ARHGAP11A ARID1A ARL4C ARL6IP5 ARMC7 ATF7IP ATG2A AXL BAMBI BAZ2A BCL2L11 BCL2L13 BCL6 BSG BTG2 C11orf65 C6orf62 CAND1 CAPZB CBFB CCDC25 CCDC43 CD36 CD44 CDC20 CDK4 CDK6 CDKN1B CDYL CEBPG CEP19 CFTR CHD9 CKB CKS1B CLINT1 CLSTN1 CNOT3 COX20 COXFA4 CPSF7 CRK CRKL CRYBG1 CSTF1 CTNND1 CYTH2 DAB2 DDB1 DDX39A DDX3X DDX50 DDX6 DEGS1 DHX8 DICER1 DMXL1 DNAJB9 DNMT3B DOCK11 DTD1 DUSP6 EEF1A1 EGFR EGR1 EIF1 EIF4E EIF4H EML4 ERBB4 ETS1 EZR F11R FAM3C FBXO28 FLI1 FNDC3B FOXN3 FOXO1 FSCN1 FZD6 FZD7 G2E3 GAN GGCX GMFB GOLM1 GPR180 GRK3 GTF3C1 GTF3C5 GTPBP10 H1-2 H2BC12 H2BC3 H3-3B HACD4 HAPSTR1 HASPIN HIC2 HIF1A HLTF HMGA2 HMGB1 HNRNPA1 HNRNPAB HNRNPDL HNRNPF HOXA9 HSP90AA1 HSPA1B HSPA4L HSPA9 HYCC2 IFNAR1 IGF1R ILK IRS1 ITGB8 IVNS1ABP JADE1 JADE2 KANSL1 KDM2B KHSRP KIF1A KIF21A KIF6 KLF12 KLF4 KLF5 KLF6 KLHL11 KLHL15 KLHL8 KMT2A KMT2C KMT2D KPNA3 KREMEN1 KRT7 LARS1 LMNB1 LMNB2 LYPLA1 LYPLA2 MACC1 MAN2A2 MAP1LC3B MAP1S MAP2K6 MAP3K2 MASTL MDM2 MDM4 MED13 MED4 MEST MGAT5 MIXL1 MKNK2 MMP1 MMP14 MSI2 MTA3 MTDH MTMR14 MUC1 MYC MYO5A MYO6 NAA50 NANOG NCK2 NCOA3 NCSTN NDRG2 NEDD4L NEDD9 NFAT5 NFE2L1 NFIC NFIX NHLRC2 NIPSNAP1 NOL4L NOLC1 NOTCH1 NR1D2 NRAS NUFIP2 OVOL1 P4HA1 PANK1 PAQR3 PARP8 PCBP1 PFN1 PHACTR2 PHF12 PHLPP1 PIGF PIP4K2B PKMYT1 PLEKHA6 PNN PODXL POLR2A POU5F1 PPIL4 PPM1D PPP3CA PRKAA1 PRRC2A PRRG4 PSAT1 PSMD6 PTP4A1 PTP4A2 PURB QKI RAB5B RAC1 RAN RAP1GAP2 RAPGEF1 RAPGEF2 RBM27 RCAN1 RET RILPL1 RIMOC1 ROBO2 ROCK1 RPA1 RPL19 RPL27 RPL35 RPL4 RPS16 RPS6 RPS6KB1 RREB1 RRP36 RSL1D1 RTKN SEMA6D SERBP1 SERINC5 SERPINE1 SERTAD4 SET SF3A1 SIRT2 SLC11A2 SLC26A2 SLC35F3 SLC7A1 SLCO4C1 SMAD2 SMAD4 SMAD5 SMC1A SNX1 SOX11 SOX2 SOX9 SP1 SPCS3 SPECC1L SPTBN1 SPTLC1 SRGAP1 SRM SRSF3 SRSF4 SS18 STAT1 STIP1 SUCLG1 SULF2 SUPT16H SUPT6H SWAP70 SYNCRIP TADA2A TAOK1 TGFB2 TGFBR2 TICRR TMED5 TMED7 TMEM161B TMEM200A TMEM245 TMEM33 TMEM9B TMF1 TMOD3 TNFSF13 TNRC6A TPM3 TRA2B TRAP1 TRIB3 TRPS1 TSPAN6 TTYH3 TUBB TUFM TUG1 UBA2 UBE2I UBE4A UBL3 UBR7 UGDH UGT2B4 USP10 USP46 USP5 UTP15 UVRAG VEGFA VGLL4 WDCP WNK1 XRCC6 YES1 ZBTB33 ZBTB4 ZBTB44 ZCCHC14 ZCCHC9 ZFP36L1 ZNF138 ZNF264 ZNF267 ZNF317 ZNF426 ZNF451 ZNF460 ZNF611 ZNF708 ZSCAN25
Column: ALZ-20-7698-s003.xlsx-S5-Unnamed_4

Paper: PMC11567826
